Source: Rummagene, which extracts columns of genes from supplementary tables. Genes are given as human symbols even where the study used another organism, and not in the table's order.

Genes (76): ADNP2 ARHGAP35 ARID2 ARNT ATF4 ATF6 BAZ2A BHLHE40 CAMTA2 CHAMP1 CHCHD3 CIC CREB3 CUX1 CXXC5 DR1 DRAP1 EGR2 ELF4 FOXO1 FOXO3 FOXP1 GATA1 GATA2 GATAD2B HBP1 HIVEP1 HIVEP2 IKZF5 IRF9 JUNB JUND KAT7 KDM2A KLF10 KLF13 KLF6 MBD1 MBD4 MBD6 MEF2A MITF MYBL2 NCOA3 NFIC NFKB2 PA2G4 PBX2 PLAGL1 PRDM10 RARA RELB REST RREB1 SATB1 SKI SOX12 SREBF2 STAT3 TFDP2 TRPS1 XBP1 YBX1 YY1 ZBED5 ZBTB2 ZBTB35 ZEB2 ZNF142 ZNF207 ZNF276 ZNF282 ZNF395 ZNF496 ZNF776 ZXDC
Column: Table_7.XLSX-Sheet1-Supplementary_Table_5_Altered_transcription_factor_genes_of_DBA_proerythroblasts
Caption: known transcription factors (nearly 1,600) and 76 of them were found to be altered (**Supplementary Table 5**)  Click here for additional data file

Genes (39): ACTR2 AGAP5 AHDC1 C19orf53 CDK6 CDKN1A DENND4B DNM1L EIF3A EMP3 ERCC3 FAU FOS G3BP2 GSR HLA-C HUWE1 ID2 IKZF5 IPO4 JMJD6 KCTD5 MCL1 MPHOSPH9 MPO NAP1L1 NUCLEOLIN NUTF2 PLEK POLE PTEN RBM3 RNASEK RPL10 RPS15 SERPINF1 SSR1 TAGLN2 VPS26A
Column: Table_4.XLSX-Sheet1-Unnamed_1
Caption: of MEPs was low (43 transcripts), interestingly, increased expression of CDKN1A (p21) was remarkable (**Supplementary Table 2c**)  Click here for additional data file

Genes (41): ACTR2 AGAP5 AHDC1 ASB3 C19orf53 CDK6 CDKN1A DENND4B DNM1L EIF3A EMP3 ERCC3 FAU FOS G3BP2 GSR HLA-B HLA-C HUWE1 ID2 IKZF5 IPO4 JMJD6 KCTD5 MCL1 MPHOSPH9 MPO NAP1L1 NUCLEOLIN NUTF2 PLEK POLE PTEN RBM3 RNASEK RPL10 RPS15 SERPINF1 SSR1 TAGLN2 VPS26A
Column: Table_4.XLSX-Sheet1-Unnamed_4
Caption: of MEPs was low (43 transcripts), interestingly, increased expression of CDKN1A (p21) was remarkable (**Supplementary Table 2c**)  Click here for additional data file

Genes (205): ABHD14B ACSF3 AFF3 AGO4 AIF1 AKR1B1 ALCAM ANKRD17 ANXA11 AP1M1 APOBEC3C ARHGAP1 ARHGAP25 ARHGAP27 ARID2 ARL2BP ARMC10 B3GALT6 BCKDK BRI3 BTG1 C1orf50 CALR CAMK1D CAMTA2 CARMIL2 CD74 CDKN1B CGGBP1 CLCN6 CLDN15 CLK1 CNOT1 COQ8A CREB3L2 CTBP1 CTDNEP1 CTDSP2 CTSS CWC25 DAZAP2 DHX15 DIDO1 DTX3L DUSP11 EEF1B2 EEF1D EIF2B1 EIF3E EIF3K EIF4G3 ELK3 ELOA EMC4 ENSA ERP44 ETS2 ETV6 FAM193B FARSA FHIP1B FKBP1A FLOT1 FNIP1 FOXO1 FXYD5 GALNT1 GBP4 GNL1 GOT1 GPBP1 GPI GSN H1-10 HERC3 HERPUD2 HINT1 HLA-DMA IDI1 IFITM1 IFITM3 IGF1R IGF2BP2 IL1B ILK INVS IPO7 IRF1 KCNA3 KCTD9 KDELR1 KLHDC10 KXD1 LAMP2 LAMTOR1 LATS1 LDB1 LETMD1 LSM7 LSP1 LST1 LTBP3 MAPK1IP1L MARS2 MBD6 MDK MRPL3 MSRB2 MSTO1 MTF1 NBPF10 NCKAP1L NEK7 NFATC2 NISCH NOMO2 NOTCH2 NUMA1 PABPC4 PAFAH1B2 PCMTD2 PCNX1 PDCD6IP PDIA5 PDS5A PFDN5 PHPT1 PIK3R1 PIM1 PLA2G6 PLAC8 PLPP1 PNISR PPAN PPP6C PRPF19 PRPF38A PRPSAP1 PTCD3 PTOV1 PTPN6 RAB8A RAD17 RAP1B RBMS2 RC3H2 RCOR1 RFX7 RGS2 RHOB RNF130 RNF168 RPL27A RPS27A RUBCN SARAF SARNP SEC31A SERTAD2 SFSWAP SGF29 SH3BGRL3 SKP2 SLC35E1 SMURF2 SNRK SPARC SREBF2 SRSF7 SRSF9 STAT2 STK17B STMN3 SUPT5H SZRD1 SZT2 TALDO1 TBC1D9B TGFBRAP1 TIMM17A TNFRSF21 TOMM6 TP53 TRIM25 TRIOBP TSPYL4 TULP3 TYROBP U2SURP UBA1 UBP1 UBXN1 USP39 USP6NL VAMP2 VAT1 WDR82 WRNIP1 ZFP36L2 ZKSCAN8 ZNF142 ZNF18 ZNF267 ZNF395 ZNF629
Column: Table_3.XLSX-Sheet1-Unnamed_3
Caption: there were many differentially expressed immune system-related genes in HSCs (Supplementary Figure 4 and **Supplementary Table 2b**)  Click here for additional data file

Genes (976): AAR2 ABHD2 ACO2 ACSL3 ACTB ACTN4 ACTR10 ACTR3 ADAR ADCY7 ADIPOR1 ADM ADNP2 ADPGK AFF1 AFF4 AGAP5 AGAP6 AGO3 AKR1B1 ALAS1 ALOX12 ALYREF AMBRA1 AMMECR1L ANAPC13 ANAPC16 ANKLE2 ANKRD13A ANKRD28 ANPEP AP1B1 AP1G1 AP1M1 AP2M1 APRT ARCN1 AREG AREL1 ARF1 ARF4 ARF5 ARFGAP2 ARHGAP1 ARHGAP17 ARHGAP35 ARHGDIB ARID2 ARID4B ARIH1 ARL6IP1 ARL6IP5 ARL6IP6 ARL8A ARMC8 ARNT ARPC1B ARPC2 ARRDC3 ARSB ASAP2 ASF1B ATF4 ATF6 ATG2B ATG3 ATP1A1 ATP2B4 ATP5F1A ATP5F1B ATP5F1C ATP5MC3 ATP5MG ATP5PB ATP5PO ATP6AP2 ATP6V0B ATP6V1B2 ATPAF1 ATRAID ATXN1L ATXN2 ATXN2L ATXN3 B4GALT3 B4GALT5 BACC1 BAG4 BAIAP2 BAZ2A BCKDHA BCKDHB BCKDK BCL2L1 BCL7B BHLHE40 BIN2 BLOC1S1 BMPR2 BOLA2B BRAF BRCA1 BRI3BP BRK1 BSG BTAF1 BTBD7 BUB3 C12orf57 C1QBP C2CD2L CACYBP CALM1 CAMTA2 CAPN1 CAPNS1 CAPRIN1 CAPZA1 CASP3 CAST CCDC159 CCDC174 CCDC6 CCDC88A CCNB2 CCND2 CCNH CCNL1 CCNT1 CCP110 CCT3 CD69 CD81 CD83 CDC20 CDC23 CDC37 CDC42SE1 CDK13 CDK4 CENPC CEP350 CERS2 CHAMP1 CHCHD2 CHCHD3 CHD2 CHD4 CHMP4B CHP1 CHRAC1 CHST11 CIC CLIC4 CLK1 CLK2 CLK3 CLTC CMTM6 CNOT2 CNRIP1 CNST COA1 COPE COPS3 COPZ1 COQ10B CORO1A CORO1C COX5A COX6A1 CPSF6 CREB3 CS CSF3R CSNK1A1 CST3 CTDNEP1 CTDSP1 CTDSP2 CTNNB1 CTSA CTSC CTSD CTSW CTSZ CUTA CUX1 CXXC5 CYBA CYLD DARS1 DAZAP2 DCAF12 DCPS DCTN5 DCXR DDA1 DDB1 DDX24 DDX39A DDX39B DDX3X DDX41 DENND1A DENND4A DERL1 DHFR DHPS DHX9 DIAPH1 DLC1 DLST DMAC2 DNAJA2 DNAJB9 DNM2 DOCK11 DPAGT1 DPF2 DR1 DRAP1 DRG1 DROSHA DUSP11 DUSP18 DUSP6 DYRK1A EBNA1BP2 EBPL ECD EDEM1 EEF1D EFHD2 EGR2 EHD1 EHMT2 EIF1B EIF3A EIF3B EIF3C EIF3D EIF3E EIF3F EIF3L EIF3M EIF4EBP1 EIF4G1 EIF4H EIF5 EIF5A ELF4 ELL2 ELOC ELP5 EMC7 ENO1 EP300 EPC2 EPHX1 ERGIC3 ERI3 ESCO2 ESD EWSR1 EXOSC1 EXOSC8 EZR FAH FAM117A FAM222B FAM53C FARSA FBL FBXO42 FBXW11 FBXW7 FCGR2A FECH FEM1B FGR FHIP2A FIBP FKBP1A FKBP5 FLNA FLOT1 FLOT2 FOXO1 FOXO3 FOXP1 FRY FSCN1 FXN G3BP1 G3BP2 GABARAP GAPVD1 GATA1 GATA2 GATAD2B GATC GBF1 GDI2 GET3 GFM1 GGA3 GGH GHITM GLB1 GLUL GM2A GNA13 GNAI2 GNAQ GNB1 GPS1 GPS2 GPSM2 GPX1 GPX7 GRB2 GRK6 GRN GSE1 GSPT1 GSTP1 GTF3C1 GTPBP1 GYPC H1-10 H1-2 H2AC12 H2AC13 H2AC21 H2AZ2 H2BC12 H2BC13 H2BC5 H2BC7 H2BC9 H3-3A H3-3B H4C2 H4C4 H4C8 HACD3 HADHA HAPSTR1 HBP1 HDGFL3 HDLBP HERPUD2 HEXIM1 HIPK2 HIPK3 HIVEP1 HIVEP2 HJURP HLA-DMA HLA-DRA HLA-DRB1 HMBS HMGB2 HPCAL1 HPS1 HSD17B11 HSD17B12 HSD17B4 HSP90AA1 HSP90AB1 HSPA5 HSPA9 HSPB1 HSPD1 HTRA2 HYCC2 IARS1 ICAM2 IDH3G IDS IER5 IFI30 IFITM1 IFITM2 IFITM3 IFNAR2 IGBP1 IGF1R IGF2BP2 IKZF5 IL17RA IL1RN IL2RG ILF2 ILK ILRUN INO80 INPP5D INPP5K INTS15 INTS6L IPO5 IRF9 IST1 ITGA5 ITGB1 ITGB2 ITM2A ITPK1 ITPRID2 JAK1 JMJD1C JOSD1 JTB JUNB JUND KANSL1L KAT6A KAT7 KCNAB2 KCNN4 KCTD10 KDM2A KDM5C KDM6B KDSR KHDRBS1 KHSRP KIF22 KLF10 KLF13 KLF6 KLHDC3 KMT2E KMT5B KPNA1 KPNA4 KTI12 KXD1 LAMP2 LAMTOR1 LANCL2 LCLAT1 LDB1 LDLR LENG8 LIG1 LILRB4 LIMD2 LIMK1 LIN37 LMNB2 LMO4 LPCAT3 LRCH4 LRRC57 LRRC59 LRRFIP1 LSM12 LSP1 LTAP1 LY6E MACIR MACROH2A1 MAD2L1BP MAML1 MAN1A1 MAP1LC3B2 MAP2K3 MAP7D1 MAPK6 MARCHF3 MASTL MAT2A MBD1 MBD4 MBD6 MBNL1 MBOAT7 MCL1 MCM5 MCRS1 MCTP2 MDK MED1 MED6 MEF2A MEGF9 MEPCE METAP1 METTL9 MITF MMACHC MOB3A MORF4L2 MOV10 MPC1 MPRIP MRPL11 MRPL14 MRPL17 MRPL38 MRPL53 MRPS9 MRTFA MSI2 MSL2 MSN MSRB2 MTA1 MTCH2 MTMR14 MTMR2 MTPN MTRFR MTX1 MYBBP1A MYBL2 MYD88 MYH9 MYL12B NAA38 NAA50 NAF1 NAGA NAMPT NAP1L4 NARF NCAPH NCKAP1L NCOA3 NCOA6 NCOA7 NCSTN NDEL1 NDRG1 NDUFB9 NDUFS8 NDUFV2 NEDD4 NELFA NELFB NEMF NET1 NFIC NFKB2 NFKBIB NGDN NIBAN2 NOL11 NOL9 NOLC1 NOMO3 NOP2 NOP56 NOP58 NPM1 NPM3 NRAS NREP NSD2 NSL1 NT5C2 NUMA1 NUMB NUP153 NUP214 NUP98 ODC1 ORC1 OSBPL2 OTUB1 P4HB PA2G4 PABPC3 PAFAH1B2 PAK2 PBX2 PCBD1 PCBP1 PCID2 PCIF1 PCLAF PCMTD2 PCNP PDE7A PDLIM7 PDPK1 PDS5A PDZD11 PEMT PEX13 PFDN1 PFDN5 PFKP PFN1 PGAM1 PGK1 PHB1 PHF12 PHPT1 PI4KB PIAS1 PIGS PIK3AP1 PILRA PIM2 PIP5K1B PLAGL1 PLEKHM1 PML POFUT2 POFUT4 POLD2 POLR1E POLR2D POLR2G POLR2H PPA2 PPDPF PPFIA1 PPIF PPP1CA PPP1R10 PPP1R14B PPP1R8 PPP2CA PPP2CB PPP2R3C PPP2R5E PPP4C PPP4R3A PPP5C PPRC1 PRDM10 PRDX3 PREX1 PRKAB1 PRKCSH PRKRA PRMT1 PRMT5 PRMT9 PRPF19 PRPF38B PRPS1 PRRC2A PSAP PSEN1 PSMB2 PSMB4 PSMB7 PSMC5 PSMD11 PSMD13 PSMD2 PSMD7 PSME1 PSME2 PSMF1 PSMG1 PSTPIP2 PTBP1 PTCD3 PTK2B PTPN1 PTPN6 PTPRE PUM1 PUM2 PXK QRICH1 QSER1 QSOX1 RAB22A RAB35 RAB5C RAC2 RAD23A RAE1 RAF1 RALGAPA2 RALGDS RALY RARA RBBP5 RBM22 RBM4 RBM8A RC3H1 RCOR1 RELB REST REXO1 RFC2 RGCC RHEB RHOB RHOC RHOH RILP RIOK3 RIPK2 RNASE2 RNASEK RNF114 RNF130 RNF167 RNF187 RNF216 RNF4 RNF7 RNPEP RPA1 RPL19 RPL24 RPL3 RPL36 RPL36A RPL6 RPL7L1 RPL8 RPL9 RPLP0 RPLP2 RPN2 RPRD2 RPS15 RPS20 RPS21 RPS27 RPS28 RPS4X RPS5 RREB1 RSBN1 RTF1 RUBCN SACM1L SAMD4B SARS1 SAT1 SATB1 SCAF11 SCYL2 SDHB SEC61A1 SELENOT SEPHS2 SEPTIN11 SEPTIN2 SEPTIN6 SEPTIN9 SERPINB1 SERPINB2 SF3A1 SF3B6 SFT2D2 SGTA SH2B1 SH3BGRL3 SH3BP1 SH3GL1 SHB SHC1 SHMT2 SIAH2 SIGMAR1 SIK3 SIN3A SINHCAF SIRPA SKI SKP2 SLAIN2 SLBP SLC11A2 SLC16A1 SLC20A1 SLC25A11 SLC25A39 SLC25A5 SLC30A1 SLC35B1 SLC39A8 SLC40A1 SLC43A3 SLC50A1 SLC71A1 SLC7A5 SLC9A8 SMARCA4 SMARCC2 SMC1A SMCHD1 SMG9 SMU1 SNAPIN SNRPA SNRPA1 SNRPC SNRPD3 SNX5 SORD SOX12 SPARC SPATA2 SPECC1L SPPL3 SPRED2 SQSTM1 SREBF2 SRP72 SRRM2 SRSF1 SRSF6 SRSF9 SS18 SSBP1 SSBP2 SSNA1 SSR1 SSR4 ST7 STAT3 STIL STIP1 STK17B STOML2 STRADB STRAP STRN STX11 STX5 SUMF2 SUMO3 SUPT5H SUPT7L SURF4 SUZ12 SYAP1 SYCE2 SYK TAB3 TAF2 TAF3 TALDO1 TBC1D1 TBC1D9B TBK1 TECR TENT4A TES TFDP2 THRAP3 TIMM23 TIMP2 TIPARP TJAP1 TKT TLE3 TLE5 TMCO1 TMED4 TMED5 TMEM123 TMEM131 TMEM131L TMEM14B TMEM245 TMEM33 TMEM39A TMOD3 TNFAIP1 TNFRSF1A TNFRSF1B TNIP1 TNPO3 TOMM22 TOMM34 TOMM40 TOMM6 TOP2B TOR1B TPM3 TPP1 TPP2 TPRG1L TRA2A TRAF7 TRAPPC1 TRAPPC10 TRAPPC14 TRIOBP TRPS1 TRRAP TRUB2 TSC1 TSPYL1 TTLL12 TUBA1B TUG1 TXN TXN2 TXNDC12 TXNIP TXNL1 TYROBP U2AF2 UBA3 UBALD1 UBAP2 UBE2G2 UBE2K UBE2L3 UBE2M UBR4 UBXN1 UCP2 UFC1 UNK UPK3BL1 UQCRC2 UROS USP11 USP21 USP22 USP36 USP8 UTP4 UXT VAPA VCP VCPIP1 VDAC1 VMP1 VTA1 WARS1 WASF2 WBP2 WDR5 WDR55 WDR82 WWP2 XBP1 XPOT YBX1 YJU2 YLPM1 YWHAH YWHAQ YY1 ZBED5 ZBTB2 ZBTB21 ZBTB35 ZC3H13 ZC3H4 ZC3HAV1 ZCCHC2 ZDHHC3 ZDHHC5 ZEB2 ZFAND2A ZNF142 ZNF207 ZNF276 ZNF282 ZNF395 ZNF496 ZNF776 ZNFX1 ZNRF1 ZNRF2 ZXDC
Column: Table_2.XLSX-Sheet1-Unnamed_1
Caption: healthy donors, were observed in proerythroblasts (686 up-regulated, 320 down-regulated genes) (Figure 2 and **Supplementary Table 2a**)  Click here for additional data file

Genes (980): AAR2 ABHD2 ACO2 ACSL3 ACTB ACTN4 ACTR10 ACTR3 ADAR ADCY7 ADIPOR1 ADM ADNP2 ADPGK AFF1 AFF4 AGAP5 AGAP6 AGO3 AKR1B1 ALAS1 ALOX12 ALYREF AMBRA1 AMMECR1L ANAPC13 ANAPC16 ANKLE2 ANKRD13A ANKRD28 ANPEP AP1B1 AP1G1 AP1M1 AP2M1 APRT ARCN1 AREG AREL1 ARF1 ARF4 ARF5 ARFGAP2 ARHGAP1 ARHGAP17 ARHGAP35 ARHGDIB ARID2 ARID4B ARIH1 ARL6IP1 ARL6IP5 ARL6IP6 ARL8A ARMC8 ARNT ARPC1B ARPC2 ARRDC3 ARSB ASAP2 ASF1B ATF4 ATF6 ATG2B ATG3 ATP1A1 ATP2B4 ATP5F1A ATP5F1B ATP5F1C ATP5MC3 ATP5MG ATP5PB ATP5PO ATP6AP2 ATP6V0B ATP6V1B2 ATPAF1 ATRAID ATXN1L ATXN2 ATXN2L ATXN3 B4GALT3 B4GALT5 BACC1 BAG4 BAG6 BAIAP2 BAZ2A BCKDHA BCKDHB BCKDK BCL2L1 BCL7B BHLHE40 BIN2 BLOC1S1 BMPR2 BOLA2B BRAF BRCA1 BRI3BP BRK1 BSG BTAF1 BTBD7 BUB3 C12orf57 C1QBP C2CD2L CACYBP CALM1 CAMTA2 CAPN1 CAPNS1 CAPRIN1 CAPZA1 CASP3 CAST CCDC159 CCDC174 CCDC6 CCDC88A CCNB2 CCND2 CCNH CCNL1 CCNT1 CCP110 CCT3 CD69 CD81 CD83 CDC20 CDC23 CDC37 CDC42SE1 CDK13 CDK4 CENPC CEP350 CERS2 CHAMP1 CHCHD2 CHCHD3 CHD2 CHD4 CHMP4B CHP1 CHRAC1 CHST11 CIC CLIC4 CLK1 CLK2 CLK3 CLTC CMTM6 CNOT2 CNRIP1 CNST COA1 COPE COPS3 COPZ1 COQ10B CORO1A CORO1C COX5A COX6A1 CPSF6 CREB3 CS CSF3R CSNK1A1 CST3 CTDNEP1 CTDSP1 CTDSP2 CTNNB1 CTSA CTSC CTSD CTSW CTSZ CUTA CUX1 CXXC5 CYBA CYLD DARS1 DAZAP2 DCAF12 DCPS DCTN5 DCXR DDA1 DDB1 DDX24 DDX39A DDX39B DDX3X DDX41 DENND1A DENND4A DERL1 DHFR DHPS DHX9 DIAPH1 DLC1 DLST DMAC2 DNAJA2 DNAJB9 DNM2 DOCK11 DPAGT1 DPF2 DR1 DRAP1 DRG1 DROSHA DUSP11 DUSP18 DUSP6 DYRK1A EBNA1BP2 EBPL ECD EDEM1 EEF1D EFHD2 EGR2 EHD1 EHMT2 EIF1B EIF3A EIF3B EIF3C EIF3D EIF3E EIF3F EIF3L EIF3M EIF4EBP1 EIF4G1 EIF4H EIF5 EIF5A ELF4 ELL2 ELOC ELP5 EMC7 ENO1 EP300 EPC2 EPHX1 ERGIC3 ERI3 ESCO2 ESD EWSR1 EXOSC1 EXOSC8 EZR FAH FAM117A FAM222B FAM53C FARSA FBL FBXO42 FBXW11 FBXW7 FCGR2A FECH FEM1B FGR FHIP2A FIBP FKBP1A FKBP5 FLNA FLOT1 FLOT2 FOXO1 FOXO3 FOXP1 FRY FSCN1 FXN G3BP1 G3BP2 GABARAP GAPVD1 GATA1 GATA2 GATAD2B GATC GBF1 GDI2 GET3 GFM1 GGA3 GGH GHITM GLB1 GLUL GM2A GNA13 GNAI2 GNAQ GNB1 GPS1 GPS2 GPSM2 GPX1 GPX7 GRB2 GRK6 GRN GSE1 GSPT1 GSTP1 GTF3C1 GTPBP1 GYPC H1-10 H1-2 H2AC12 H2AC13 H2AC21 H2AZ2 H2BC12 H2BC13 H2BC5 H2BC9 H3-3A H3-3B H3C3 H4C2 H4C4 H4C8 HACD3 HADHA HAPSTR1 HBP1 HDGFL3 HDLBP HERPUD2 HEXIM1 HIPK2 HIPK3 HIVEP1 HIVEP2 HJURP HLA-DMA HLA-DPA1 HLA-DRA HLA-DRB1 HMBS HMGB2 HPCAL1 HPS1 HSD17B11 HSD17B12 HSD17B4 HSP90AA1 HSP90AB1 HSPA5 HSPA9 HSPB1 HSPD1 HTRA2 HYCC2 IARS1 ICAM2 IDH3G IDS IER5 IFI30 IFITM1 IFITM2 IFITM3 IFNAR2 IGBP1 IGF1R IGF2BP2 IKZF5 IL17RA IL1RN IL2RG ILF2 ILK ILRUN INO80 INPP5D INPP5K INTS15 INTS6L IPO5 IRF9 IST1 ITGA5 ITGB1 ITGB2 ITM2A ITPK1 ITPRID2 JAK1 JMJD1C JOSD1 JTB JUNB JUND KANSL1L KAT6A KAT7 KCNAB2 KCNN4 KCTD10 KDM2A KDM5C KDM6B KDSR KHDRBS1 KHSRP KIF22 KLF10 KLF13 KLF6 KLHDC3 KMT2E KMT5B KPNA1 KPNA4 KTI12 KXD1 LAMP2 LAMTOR1 LANCL2 LCLAT1 LDB1 LDLR LENG8 LIG1 LILRB4 LIMD2 LIMK1 LIN37 LMNB2 LMO4 LPCAT3 LRCH4 LRRC57 LRRC59 LRRFIP1 LSM12 LSP1 LTAP1 LY6E MACIR MACROH2A1 MAD2L1BP MAML1 MAN1A1 MAP1LC3B2 MAP2K3 MAP7D1 MAPK6 MARCHF3 MASTL MAT2A MBD1 MBD4 MBD6 MBNL1 MBOAT7 MCL1 MCM5 MCRS1 MCTP2 MDK MED1 MED6 MEF2A MEGF9 MEPCE METAP1 METTL9 MITF MMACHC MOB3A MORF4L2 MOV10 MPC1 MPRIP MRPL11 MRPL14 MRPL17 MRPL38 MRPL53 MRPS9 MRTFA MSI2 MSL2 MSN MSRB2 MTA1 MTCH2 MTMR14 MTMR2 MTPN MTRFR MTX1 MYBBP1A MYBL2 MYD88 MYH9 MYL12B NAA38 NAA50 NAF1 NAGA NAMPT NAP1L4 NARF NCAPH NCKAP1L NCOA3 NCOA6 NCOA7 NCSTN NDEL1 NDRG1 NDUFB9 NDUFS8 NDUFV2 NEDD4 NELFA NELFB NEMF NET1 NEU1 NFIC NFKB2 NFKBIB NGDN NIBAN2 NOL11 NOL9 NOLC1 NOMO3 NOP2 NOP56 NOP58 NPM1 NPM3 NRAS NREP NSD2 NSL1 NT5C2 NUMA1 NUMB NUP153 NUP214 NUP98 ODC1 ORC1 OSBPL2 OTUB1 P4HB PA2G4 PABPC3 PAFAH1B2 PAK2 PBX2 PCBD1 PCBP1 PCID2 PCIF1 PCLAF PCMTD2 PCNP PDE7A PDLIM7 PDPK1 PDS5A PDZD11 PEMT PEX13 PFDN1 PFDN5 PFKP PFN1 PGAM1 PGK1 PHB1 PHF12 PHPT1 PI4KB PIAS1 PIGS PIK3AP1 PILRA PIM2 PIP5K1B PLAGL1 PLEKHM1 PML POFUT2 POFUT4 POLD2 POLR1E POLR2D POLR2G POLR2H PPA2 PPDPF PPFIA1 PPIF PPP1CA PPP1R10 PPP1R14B PPP1R8 PPP2CA PPP2CB PPP2R3C PPP2R5E PPP4C PPP4R3A PPP5C PPRC1 PRDM10 PRDX3 PREX1 PRKAB1 PRKCSH PRKRA PRMT1 PRMT5 PRMT9 PRPF19 PRPF38B PRPS1 PRRC2A PSAP PSEN1 PSMB2 PSMB3 PSMB4 PSMB7 PSMC5 PSMD11 PSMD13 PSMD2 PSMD7 PSME1 PSME2 PSMF1 PSMG1 PSTPIP2 PTBP1 PTCD3 PTK2B PTPN1 PTPN6 PTPRE PUM1 PUM2 PXK QRICH1 QSER1 QSOX1 RAB22A RAB35 RAB5C RAC2 RAD23A RAE1 RAF1 RALGAPA2 RALGDS RALY RARA RBBP5 RBM22 RBM4 RBM8A RC3H1 RCOR1 RELB REST REXO1 RFC2 RGCC RHEB RHOB RHOC RHOH RILP RIOK3 RIPK2 RNASE2 RNASEK RNF114 RNF130 RNF167 RNF187 RNF216 RNF4 RNF5 RNF7 RNPEP RPA1 RPL19 RPL24 RPL3 RPL36 RPL36A RPL6 RPL7L1 RPL8 RPL9 RPLP0 RPLP2 RPN2 RPRD2 RPS15 RPS18 RPS20 RPS21 RPS27 RPS28 RPS4X RPS5 RREB1 RSBN1 RTF1 RUBCN SACM1L SAMD4B SAT1 SATB1 SCAF11 SCYL2 SDHB SEC61A1 SELENOT SEPHS2 SEPTIN11 SEPTIN6 SEPTIN9 SERPINB1 SERPINB2 SF3A1 SF3B6 SFT2D2 SGTA SH2B1 SH3BGRL3 SH3BP1 SH3GL1 SHB SHC1 SHMT2 SIAH2 SIGMAR1 SIK3 SIN3A SINHCAF SIRPA SKI SKP2 SLAIN2 SLBP SLC11A2 SLC16A1 SLC20A1 SLC25A11 SLC25A39 SLC25A5 SLC30A1 SLC35B1 SLC39A8 SLC40A1 SLC43A3 SLC50A1 SLC71A1 SLC7A5 SLC9A8 SMARCA4 SMARCC2 SMC1A SMCHD1 SMG9 SMU1 SNAPIN SNRPA SNRPA1 SNRPC SNRPD3 SNX5 SORD SOX12 SPARC SPATA2 SPECC1L SPPL3 SPRED2 SQSTM1 SREBF2 SRP72 SRRM2 SRSF1 SRSF6 SRSF9 SS18 SSBP1 SSBP2 SSNA1 SSR1 SSR4 ST7 STAT3 STIL STIP1 STK17B STOML2 STRADB STRAP STRN STX11 STX5 SUMF2 SUMO3 SUPT5H SUPT7L SURF4 SUZ12 SYAP1 SYCE2 SYK TAB3 TAF2 TAF3 TALDO1 TBC1D1 TBC1D9B TBK1 TECR TENT4A TES TFDP2 THRAP3 TIMM23 TIMP2 TIPARP TJAP1 TKT TLE3 TLE5 TMCO1 TMED4 TMED5 TMEM123 TMEM131 TMEM131L TMEM14B TMEM245 TMEM33 TMEM39A TMOD3 TNFAIP1 TNFRSF1A TNFRSF1B TNIP1 TNPO3 TOMM22 TOMM34 TOMM40 TOMM6 TOP2B TOR1B TPM3 TPP1 TPP2 TPRG1L TRA2A TRAF7 TRAPPC1 TRAPPC10 TRAPPC14 TRIOBP TRPS1 TRRAP TRUB2 TSC1 TSPYL1 TTLL12 TUBA1B TUG1 TXN TXN2 TXNDC12 TXNIP TXNL1 TYROBP U2AF2 UBA3 UBALD1 UBAP2 UBE2G2 UBE2K UBE2L3 UBE2M UBR4 UBXN1 UCP2 UFC1 UNK UPK3BL1 UQCRC2 UROS USP11 USP21 USP22 USP36 USP8 UTP4 UXT VAPA VCP VCPIP1 VDAC1 VMP1 VTA1 WARS1 WASF2 WBP2 WDR5 WDR55 WDR82 WWP2 XBP1 XPOT YBX1 YJU2 YLPM1 YWHAH YWHAQ YY1 ZBED5 ZBTB2 ZBTB21 ZBTB35 ZC3H13 ZC3H4 ZC3HAV1 ZCCHC2 ZDHHC3 ZDHHC5 ZEB2 ZFAND2A ZNF142 ZNF207 ZNF276 ZNF282 ZNF395 ZNF496 ZNF776 ZNFX1 ZNRF1 ZNRF2 ZXDC
Column: Table_2.XLSX-Sheet1-Unnamed_4
Caption: healthy donors, were observed in proerythroblasts (686 up-regulated, 320 down-regulated genes) (Figure 2 and **Supplementary Table 2a**)  Click here for additional data file

Genes (708): AAR2 ABHD2 ABHD4 ABHD5 ACLY ACO2 ACSL3 ACTB ACTN4 ACTR3 ADAR ADIPOR1 ADM ADNP2 ADPGK AFF1 AHSP AKAP8L AKR1B1 ALAS1 ALYREF AMBRA1 AMMECR1L ANAPC13 ANAPC16 ANKLE2 ANKRD13A ANPEP AP1B1 AP1G1 AP1M1 AP2M1 AP2S1 AP3M1 APOC1 APRT ARCN1 AREL1 ARF1 ARF4 ARHGAP1 ARHGAP17 ARID1B ARID2 ARID4B ARIH1 ARIH2 ARL6IP1 ARL8A ARL8B ARMC8 ARNT ARPC1B ARPC2 ARRDC3 ASAP2 ASF1B ATF4 ATF6 ATG3 ATP13A3 ATP1A1 ATP2B4 ATP5F1A ATP5F1C ATP5MG ATP5PB ATP5PO ATP6AP2 ATP6V1B2 ATPAF1 ATRAID ATXN2L BAD BAG3 BAG6 BANF1 BAZ2A BCKDHA BCKDK BCL2L1 BCL2L11 BHLHE40 BIN2 BMPR2 BRAF BRK1 BSG BUB3 C1QBP C2CD2L CA1 CAMTA2 CAPG CAPN1 CAPNS1 CAPRIN1 CAPZA1 CASP3 CCDC88A CCNB2 CCND2 CCNJ CCNT1 CCT3 CD36 CD81 CDC37 CDC42SE1 CDK13 CDK4 CDK9 CDKN1A CENPC CERS2 CHAMP1 CHCHD2 CHCHD3 CHMP4B CHP1 CHST11 CIC CLK3 CLTC CMTM6 CNOT2 COPE COPS3 COPZ1 CORO1A CORO1C COX6A1 CPD CPSF6 CPSF7 CREBBP CRIPT CS CSF3R CSNK1A1 CSNK1D CST3 CTDNEP1 CTDSP1 CTDSP2 CTNNB1 CTSB CTSC CTSD CTSW CTSZ CUTA CXCL2 CXCL8 CXXC5 CYBA CYLD CYTIP DAZAP2 DCAF12 DCPS DCTN5 DCXR DDA1 DDB1 DDOST DDX24 DDX39A DDX41 DENND1A DERL1 DHX9 DIAPH1 DMAC2 DNAJA2 DNM2 DPF2 DRAP1 DROSHA DUSP10 DUSP7 EBNA1BP2 ECD EEF1D EFHD2 EGR2 EHD1 EHMT2 EIF1B EIF2AK2 EIF2B2 EIF3A EIF3C EIF3D EIF3E EIF3F EIF3L EIF3M EIF4EBP1 EIF4H EIF5 EIF5A ELF4 ELP5 EMC7 ENO1 EP300 EPC2 EPHX1 EPS15 ERGIC3 ERP29 EWSR1 EZR FAH FAM117A FAM168B FAM222B FARSA FCGR2A FEM1B FGR FIBP FKBP1A FLNA FLOT2 FOXO1 FOXO3 FOXP1 FSCN1 FXN GABARAP GADD45B GAPVD1 GATA1 GATA2 GATAD2A GATAD2B GGA1 GGH GHITM GIT1 GLCCI1 GLUL GNA13 GNAI2 GNAQ GNB1 GOLGB1 GPS1 GPS2 GPX1 GRB2 GRN GSE1 GSTP1 GYPC GZMB H1-10 H2AX H3-3A H3-3B H3C11 HADHA HBB HBD HBP1 HDLBP HEBP1 HIPK2 HIPK3 HJURP HLA-A HLA-DMA HLA-DPA1 HLA-DPB1 HLA-DRA HLA-DRB1 HMGB2 HMOX1 HPCAL1 HPS1 HSD17B11 HSP90AA1 HSP90AB1 HSPA5 HTRA2 ICAM2 ID2 IER3 IER5 IFFO2 IFI30 IFITM1 IFITM2 IFITM3 IFNAR2 IGF2BP2 IKZF5 IL1RN ILK INPP5D INSIG1 IP6K1 IRF2 IRF9 ITGA5 ITGB2 JAK1 JOSD1 JTB JUNB JUND KAT7 KCNAB2 KCNN4 KCTD10 KDM5C KDM6B KHDRBS1 KHSRP KLF13 KLF3 KLF6 KMT2E KPNA2 KPNA3 KPNA4 LAMTOR1 LAMTOR3 LDLR LENG8 LIG1 LIMD2 LIMK1 LMNB2 LPCAT3 LRRC25 LRRC57 LRRC59 LRRFIP1 LSM12 LSP1 LY6E LYN MACROH2A1 MAD2L1BP MAML1 MAP1LC3B2 MAP2K3 MASTL MAT2A MBD1 MBD4 MBD6 MBOAT7 MCL1 MCM5 MCRS1 MDK MED13 MED6 MEF2A MEGF9 MEPCE METTL9 MLLT1 MOB3A MPC1 MPRIP MRPL24 MRPL37 MRPL38 MRPL53 MRTFA MSI2 MSRB2 MTA1 MTMR2 MTPN MTX1 MYADM MYBBP1A MYBL2 MYD88 MYH9 NAA15 NAF1 NAGA NAMPT NAP1L4 NARF NCS1 NCSTN NDEL1 NDRG1 NDUFB9 NDUFS8 NDUFV2 NET1 NEU1 NFIC NFKB2 NFKBIA NFKBIB NGDN NOL11 NOLC1 NOMO3 NOP2 NOP56 NOP58 NR4A2 NREP NSD2 NSL1 NT5C2 NUFIP2 NUMB NUP153 NUP214 NUTF2 NXF1 OAZ1 ODC1 OGFOD1 ORC1 OTUB1 P4HB PABPC3 PACSIN2 PAFAH1B2 PBX2 PCBD1 PCMTD2 PCNP PDE4B PDLIM5 PDLIM7 PDPK1 PDS5A PEDS1 PFDN1 PFDN5 PFN1 PGAM1 PHB1 PHF12 PHPT1 PI4KB PIAS2 PIK3AP1 PIK3R1 PIM2 PLAGL1 PLAUR PLEKHM1 PLGRKT PLIN2 POLD2 POLR1E POLR2G POLR2H PPDPF PPIF PPP1CA PPP2R5E PPP4C PPRC1 PRDM10 PRDX3 PREX1 PRMT1 PRMT5 PRPF19 PRPF38B PRPS1 PRRC2A PSAP PSMB2 PSMB3 PSMB7 PSMC5 PSMD11 PSMD13 PSMD7 PSME1 PSMF1 PSTPIP2 PTBP1 PTCD3 PTK2B PTPN1 PTPN6 PTPRE PUM2 PXK PYGO2 QSOX1 RAB22A RAB35 RAB5A RAB5C RABIF RAC2 RAD23A RAE1 RAF1 RALGDS RALY RARA RBM22 RBM4 RBM8A RCOR1 REL REST REXO1 RFC2 RGCC RHEB RHOB RHOH RIOK3 RIPK2 RNASE2 RNF10 RNF130 RNF187 RNF4 RNPEP RPA1 RPL13 RPL8 RPN2 RPRD2 RPS18 RPS5 RSBN1 RTF1 S100A11 SATB1 SCYL2 SEC61A1 SELENOO SELENOT SEPHS2 SEPTIN11 SEPTIN6 SEPTIN9 SERPINB1 SERPINB2 SERTAD1 SETD2 SFT2D2 SGTA SH3BGRL3 SH3BP1 SHB SHC1 SHMT2 SIGMAR1 SIK1 SIK3 SIN3A SINHCAF SIRPA SKI SKP2 SLBP SLC16A1 SLC20A1 SLC25A39 SLC25A5 SLC30A1 SLC30A7 SLC39A8 SLC40A1 SLC43A3 SLC7A5 SLC9A8 SMAP1 SMARCC2 SMC1A SMOX SMU1 SNRNP200 SNRPA SNRPA1 SNRPD3 SNX5 SOX12 SPATA2 SPRED2 SQSTM1 SREBF2 SRP72 SRPRA SRSF1 SRSF6 SRSF9 SSBP2 SSBP3 SSNA1 SSR1 STAT3 STIP1 STK24 STOML2 STRADB STRAP STX11 SUMF2 SUPT5H SUPT7L SURF4 SYAP1 SYK TALDO1 TBC1D14 TBC1D9B TECR TES TFDP1 TFDP2 THAP1 THBS1 THRAP3 TIMM23 TIMP2 TIPARP TJAP1 TLE3 TLE5 TLK2 TMED4 TMED5 TMEM39A TNFRSF1A TNFRSF1B TNIP1 TNPO3 TOMM22 TOMM40 TOMM6 TOP2B TPM3 TPP1 TPP2 TPRG1L TRAF7 TRAPPC1 TRAPPC10 TRIOBP TSC22D3 TSN TSPAN3 TSPYL1 TTLL12 TUBA1C TUBB2A TUG1 TXN TXN2 TXNIP TYROBP UBAP2 UBE2G2 UBE2M UBE2S UBE4B UBR4 UBXN1 UFC1 UNK UPK3BL1 UQCRC2 UROS USP22 USP36 UTP4 VAPA VCP VDAC1 VMP1 VPS25 WBP2 WDR55 XBP1 YBX1 YLPM1 YTHDF3 YWHAH YWHAQ ZC3H4 ZC3HAV1 ZCCHC2 ZDHHC3 ZEB2 ZFAND2A ZFP36L1 ZNF142 ZNF276 ZNF384 ZNF395 ZNFX1 ZNRF1 ZSWIM6
Column: Table_6.XLSX-Sheet1-Supplementary_Table_4_Up_and_down-regulated_genes_in_proerythroblasts_of_DBA_patients
Caption: patients resembling CECR1 and RPS19 mutations, compared to healthy donors (Supplementary Figure 5 and **Supplementary Table 4**)  Click here for additional data file

Paper: PMC8226250 (part 1 of 2)
